Paper: PMC9012771
Source: Rummagene, which extracts columns of genes from supplementary tables. Genes are given as human symbols even where the study used another organism, and not in the table's order.

Column: 41598_2022_Article_10290.nxml--Gene
Caption: The photomicrographs of the cells were captured at 0, 18, and **2**  List of primers used in quantification of genes by qPCRCCL2VCAM-1ICAM-1Collagen ICXCL10CXCL11CXCL8EGFRM-CSFTIMP-2GAPDH
Genes (7): EGFR, GAPDH, CXCL10, CXCL11, CXCL8, CCL2, ICAM1
